Paper: PMC7822933
Source: Rummagene, which extracts columns of genes from supplementary tables. Genes are given as human symbols even where the study used another organism, and not in the table's order.

Column: 42003_2020_Article_1620.nxml--Gene
Caption: Examination of the non-synonymous/stop-gain RNA editing events (Supplementary Data **1**)  Gene transcripts that acquire high levels of non-synonymous C>U RNA editing in M1 macrophagesSDHBTHOC5ZNF124ARSBATXN2SLC37A2GAAPCGF3CDYL2S1PR2
Genes (10): ARSB, ATXN2, CDYL2, GAA, PCGF3, S1PR2, SDHB, SLC37A2, THOC5, ZNF124

Column: 42003_2020_1620_MOESM5_ESM.xlsx-Up-Gene
Caption: Relative to A3A SC, A3A KD caused more than **2**  Supplementary Data 2
Genes (186): ADGRE1, ADORA2B, ADPRH, ADTRP, AK8, ANKRD1, ANKRD33B, ANXA6, APOBEC3A, APOBEC3B, ARHGAP22, ARHGAP25, ARL4A, ARL4C, ATP10A, ATP8B4, AURKA, B3GNT2, BATF2, BLZF1, BRIP1, C17orf67, C1QA, C1QB, C4A, CAPN2, CARD16, CASP1, CCDC80, CCL2, CCL7, CCL8, CCNA1, CCRL2, CD58, CD86, CDC42EP3, CEACAM1, CEP135, CHRNA1, CLEC2D, CREB5, CRLF2, CSAG2, CSAG3, CSF1, CSRNP1, CTNNB1, CXCL8, CYTIP, DCK, DCP1A, DDX60L, DENND1B, DNAAF1, DOP1A, DUSP4, EDARADD, EDN1, EMP1, EREG, EXOSC9, EXTL2, FABP5, FCN1, FPR3, FSCN1, GALNT3, GCNT1, GPR183, GRIN3A, GRSF1, HAVCR2, HDAC9, HERC5, HES4, HESX1, HGF, HLA-DOB, ID2, IFI27, IFI44, IFIT3, IFITM2, IGFBP4, IGSF3, IL12B, IL18, IL23A, IL6, ITGA10, ITGB8, JARID2, JUP, KCNN1, KCTD14, KIR2DL4, L2HGDH, LAD1, LAG3, LTA, MACC1, MAFB, MARCKSL1, MB21D2, MDGA1, MIMS2, MNDA, MSR1, MXD1, MYL9, NET1, NEU1, NHSL3, NRBP1, NRG2, NT5C3A, OCIAD2, PARP15, PERP, PEX11B, PGAP1, PHLDA1, PKIG, PLA1A, PLAAT3, PLEKHA5, PNPT1, PPM1H, PTGER2, PTGIR, PTMS, RBMS2, RIGI, RTCB, RTP4, RUNX2, SAMD9, SAMD9L, SAMSN1, SDC2, SDS, SEMA3A, SEMA3C, SEMA7A, SERPINB10, SERPINB9, SH3KBP1, SHFL, SLC35B4, SLC9A7, SLFN12L, SLFN5, SMIM3, SMOX, SP140, SPATS2L, SPN, SPRED2, SRD5A1, ST8SIA4, STAP1, STARD4, STEAP1B, STON2, TAGAP, TBC1D4, TCN2, TENT2, TENT4A, TENT5A, TMCC3, TMEM171, TMEM60, TMEM63A, TMSB4X, TNNT2, TOR1B, TRAF3IP2, TRIM14, TTF2, TUBB2A, TUBB2B, ZBTB32, ZBTB43, ZNF841

Column: 42003_2020_1620_MOESM5_ESM.xlsx-Down-Gene
Caption: Relative to A3A SC, A3A KD caused more than **2**  Supplementary Data 2
Genes (116): ABHD17C, ADAMTS4, ANOS1, AOAH, APOC1, ARL10, ARRDC4, BACE1, BCAR1, BCL2L11, BOC, C1orf122, CA12, CAMK2A, CCDC57, CCL14, CEBPA, CEMIP, CHI3L2, CHPF, CHRNA6, CLU, COL8A2, CRIM1, DHRS13, DMWD, DOCK3, DRAXIN, DSC2, EGR2, G0S2, GFOD1, GGT5, GLT1D1, GNA11, GPI, GUCY1B1, HAAO, HAS2, HIVEP3, HLX, HPCAL1, IGF1R, IGFBP3, IRF2BPL, ITGA6, JAG1, KCNC3, KIAA0513, LAMB3, LHPP, LIPG, LRP6, LTBP2, MAN1C1, MANEAL, MAP1LC3A, MARCHF3, MICAL2, MRC2, MT1G, MT1H, MYH11, NAB2, NDP, NDRG1, NKG7, NLRP3, NNMT, NPHP4, P2RY13, PDPN, PDZD7, PFKFB3, PIGX, PIK3IP1, PIM1, PLXND1, PMEPA1, PRKAR2B, PTGS1, RAI14, RARRES1, RGCC, RGS16, RGS3, RNASET2, RSAD1, SAMD1, SDK1, SERPINE1, SEZ6L2, SIGLEC10, SLAMF1, SLC25A29, SLC2A1, SLC39A14, SLC8A3, SLPI, SNX18, SPATC1, STAB1, STEAP3, SYT11, TBX21, TBXAS1, TEAD4, TFRC, TIFA, TOP1MT, TREM2, VASH1, YBX3, YPEL3, ZDHHC19, ZNF774

Column: 42003_2020_1620_MOESM4_ESM.xlsx-Results_FDR_Annotated_95plusGer-Gene
Caption: We first determined the distribution of RNA mismatches upregulated >2-fold in SC M**1**  Supplementary Data 1
Genes (152): ABCC1, ABHD8, ACADVL, ACP2, ACTR8, ALDH3A2, AMPD3, ARSB, ASAH1, ASCC2, ATP10D, ATP5PD, ATP6V0A2, ATXN2, AXL, BTBD10, C1QA, C5AR1, CAPN1, CAT, CCT5, CDIPT, CDYL2, CHCHD10, CHD9, CLPTM1L, CMTM3, CR1, CSF1, CSF2RA, CTDP1, CUX1, CYFIP1, CYP27A1, DDB1, DDOST, DDX49, DLAT, DOCK8, DPP3, DUSP23, EIF2B1, ENO1, FCGR2B, FLNA, FMNL1, GAA, GCN1, GET3, GLIS3, GSS, HCFC1, HLA-B, HPS1, HSPA1A, HSPA1B, HSPA5, ITGAX, ITGB2, KCNAB2, KDM1A, LGALS1, LONP1, LPCAT1, LRRK1, MACF1, MACROH2A1, MAP2K2, MAP4, MCUB, MED13L, MGRN1, MGST3, MMP14, MON2, MPEG1, MRPL22, MYO18A, MYO9B, NBEAL2, NBN, NDUFB5, NOP53, P2RX7, PABPC4, PAX8, PCGF3, PCSK7, PDIA6, PFKP, PHB1, PIEZO1, PLEC, PLXND1, PPIB, PPP1R37, PPP1R8, PRCC, PSMB3, PSMD11, PTPA, PTPN6, QDPR, RBM10, RBM27, RNH1, RPS11, RPS2, RPS27, RPS27A, RPS4X, RPS4Y1, RPS6KA1, S1PR2, SAMD9L, SDHA, SDHB, SELENON, SERPINA1, SERPING1, SF3B3, SLC12A4, SLC1A5, SLC37A2, SLC38A7, SLC49A4, SLC67A1, SLC9A1, SNX29, SNX5, STUB1, SYMPK, TBCB, TGFBR2, THOC5, TMEM131, TMEM176A, TMEM259, TNFRSF1B, TOMM20, TRIO, TSPAN14, TTF2, UBE2J1, UBE2O, UNC45A, VARS1, VMO1, VPS53, WDR1, YWHAG, ZNF124

Column: 42003_2020_1620_MOESM4_ESM.xlsx-Results_FDR_Annotated_95plusGer-Symbol
Caption: We first determined the distribution of RNA mismatches upregulated >2-fold in SC M**1**  Supplementary Data 1
Genes (202): ABCC1, ABHD8, ABI3, ACADVL, ACP2, ACTR8, ALDH3A2, AMPD3, AOAH, APP, ARF1, ARFRP1, ARMH3, ARSB, ASAH1, ASB8, ASCC2, ATP10D, ATP5PD, ATP6V0A2, ATXN2, AXL, BTBD10, C1QA, C5AR1, CAPN1, CAT, CCT5, CCZ1, CCZ1B, CD4, CD99, CDIPT, CDYL2, CHCHD10, CHD9, CLPTM1L, CMTM3, CORO7, CR1, CSF1, CSF2RA, CSNK1D, CTDP1, CUL3, CUX1, CYB561, CYFIP1, CYP27A1, DBNL, DDB1, DDOST, DDX49, DLAT, DOCK8, DPP3, DUSP23, EIF2B1, ENO1, EPB41L2, EPHB2, FAM120AOS, FBRS, FCGR2B, FLNA, FMNL1, GAA, GCN1, GET3, GLIS3, GLRX, GSS, GUK1, HCFC1, HGSNAT, HLA-B, HPS1, HPS5, HSPA1A, HSPA1B, HSPA5, IFNAR1, ITGAX, ITGB2, KCNAB2, KDM1A, LAPTM5, LGALS1, LONP1, LPCAT1, LRP10, LRRK1, MACF1, MACROH2A1, MAP2K2, MAP4, MCOLN1, MCUB, MED13L, MESD, MGRN1, MGST3, MMP14, MON2, MPEG1, MRAS, MRPL22, MTHFR, MYO18A, MYO9B, NBEAL2, NBN, NDUFB5, NOP53, P2RX7, PABPC4, PATZ1, PAX8, PCGF3, PCSK7, PDE4DIP, PDIA6, PFKP, PHB1, PIEZO1, PLBD2, PLEC, PLXND1, POLR2E, PPIB, PPIE, PPP1R37, PPP1R8, PRCC, PSMB3, PSMD11, PSMD13, PSME1, PTPA, PTPN6, QDPR, RAB8A, RAC1, RALGDS, RBM10, RBM27, RGCC, RNH1, RPS11, RPS2, RPS27, RPS27A, RPS4X, RPS4Y1, RPS6KA1, S1PR2, SAMD9L, SAR1A, SDF4, SDHA, SDHB, SELENON, SERPINA1, SERPING1, SF3B3, SLC12A4, SLC1A5, SLC37A2, SLC38A7, SLC49A4, SLC67A1, SLC9A1, SNX29, SNX5, STUB1, SYMPK, TBCB, TGFBR2, THOC5, TIMP1, TIMP2, TMEM131, TMEM176A, TMEM259, TNFRSF1B, TOGARAM1, TOMM20, TRIO, TSPAN14, TTF2, UBE2J1, UBE2O, UNC45A, UQCC2, VARS1, VMO1, VPS53, VSIR, WDR1, YPEL2, YWHAG, ZNF124
